Paper: PMC3407247
Gene lists read by software from the paper's tables and supplementary files (Rummagene). Names were converted to human gene symbols, whatever the organism studied; row order is not kept.

Column: pone.0041455.s006.xlsx-Sheet1-Gene_Symbol
Caption: sensitivity to 8-Cl-Ado are provided in Table 2 and the full list available as **Table S2**  All gene expression patterns negatively and significantly correlated with 8-Cl-Ado resistance. Genes exhibiting a negative correlation between expression level and 8-Cl-Ado resistance in the NCI-60 cell line panel (P<.05) are listed.(XLSX)  Click here for additional data file
Genes (269): ABCA3, ACADS, ADCY7, ADK, AFF2, AIF1, ANP32B, ANXA13, APOF, ARC, AREG, ARHGAP4, ARHGDIB, ASIC1, ATF1, ATP2A1, ATP2A3, ATP5F1A, AUH, AXIN1, BCKDHA, BMS1, BTN1A1, C2, C3AR1, CACNA1C, CACNB3, CAT, CD1A, CD4, CD5, CDC7, CDK10, CFD, CFTR, CHIT1, CHRNA5, CLPS, CORO1A, CPLX2, CPT1B, CRYAA, CSTA, CTSB, CTSS, CXCR2, CYBA, CYP2A6, DDX21, DOCK2, DOK1, DRD3, DSC2, E4F1, ECI1, EDC4, EEF1B2, EEF1G, EFTUD2, EIF4B, ELAVL4, ELMO1, EMX1, ENOSF1, ERG, ESR1, EXOSC2, FAM13C, FBLN1, FDXR, FGF2, FKBP5, FLG, FOLR3, FOXJ1, FUT3, GAL, GAPDH, GCH1, GCN1, GFI1, GHR, GINS1, GIPR, GLUD1, GLUL, GNAT1, GP9, GPR3, GRB7, GSE1, GTF2H2, GUCY2D, GYPB, H4C16, HAP1, HBD, HCLS1, HESX1, HHEX, HMGB1, HMGB2, HNF1B, HNRNPA1, HNRNPC, HNRNPF, HNRNPH1, HPX, HSD11B2, IGLL1, IL4, INHA, INHBA, INS, IRF4, ISCU, ITGA2B, ITPR2, JMJD1C, KCNC3, KCNJ5, KHDRBS1, KIF22, KMO, LCP1, LGALS7, LGALS9, LLGL2, LMAN1, LMO2, LSP1, LST1, LYL1, MAPK4, MATK, MAZ, MCM2, MCM6, MDM2, MEN1, METAP1, METTL1, MGMT, MLH3, MMP12, MMP15, MRPL49, MTA1, MXD1, MYB, MYC, MZF1, NACA, NASP, NET1, NFKB2, NFYA, NKRF, NMI, NOLC1, NR1I3, NUP98, OAS1, OTUD4, PBX2, PCBP2, PCLAF, PKLR, PLA2G7, PMP22, PMPCA, PNP, POLE, PRG2, PRIM1, PRKCB, PRKX, PRL, PSMB10, PSMD5, PTGER3, PTMA, PTPN6, PTPN7, PTPRC, RAB3B, RAB6A, RAE1, RAN, RARRES2, RB1, RCAN1, RELA, RET, REV3L, RFC5, RFX1, RPE65, RPL12, RPL13, RPL17, RPL18A, RPL21, RPL27, RPL3, RPL31, RPL6, RPL7A, RPLP0, RPLP2, RPP38, RPS10, RPS15A, RPS24, RPS3, RPS3A, RPS5, RPS6, RPS9, RPSA, SET, SF3A3, SFPQ, SFSWAP, SGCG, SIM2, SMAD4, SMARCA4, SMN1, SNRPA, SNRPD1, SNRPF, SP100, SPI1, SPN, SRSF6, STARD9, STAT6, SULT1A1, TAF5, TARBP2, TCF3, TDG, TFDP2, TMBIM6, TNFSF10, TOP1, TPT1, TRA2A, TRAF2, TRAP1, TRIM14, TROAP, TSFM, TUFM, UBTF, UPK1A, USP7, USPL1, VARS1, VIP, WAS, WASF1, ZER1, ZFP91, ZNF239, ZNF33A, ZNF44, ZRSR2

Column: pone.0041455.s005.xlsx-Sheet1-Gene_Symbol
Caption: Table 1 and a comprehensive list of all significant (P<.05) correlations is included in **Table S1**  All gene expression patterns positively and significantly correlated with 8-Cl-Ado resistance. Genes exhibiting a positive correlation between expression level and 8-Cl-Ado resistance in the NCI-60 cell line panel (P<.05) are listed.(XLSX)  Click here for additional data file
Genes (253): ACOT7, ACTB, ACTG1, ACTN1, AGTR1, AHDC1, ALX1, ANXA5, AP1B1, AP2M1, APOD, ARF4, ARHGAP35, ARHGDIA, ARPC1A, ARPC1B, ASAH1, ATOX1, ATP4B, ATP6V1B2, ATP6V1E1, BCAP31, BCL2A1, BDKRB2, BTN2A1, CALD1, CAP1, CAPG, CAST, CAV1, CCN2, CCND1, CD151, CD59, CD63, CD81, CD99, CDH13, CDKN2D, CEACAM1, CETN2, CHRNB2, CHRNB3, CHRND, CLEC2B, CLTA, CNP, COL11A2, COL4A5, COL6A3, COMMD1, COMT, COPB2, COPS8, CPA3, CSPG4, CST3, CTSB, CTSH, CTSK, CX3CL1, CYB5R3, DAG1, DDR2, DDX10, DEFA6, DMPK, DNAJB1, DNAJB2, DPYS, DYNC2H1, DYNLT3, ECE1, EFNB1, ELN, ENPP1, EPHA3, EPHA4, ERCC1, EXTL3, FAS, FCER1G, FCER2, FEZ1, FGF7, FLNA, FMO4, FOXF2, FRZB, FSHR, FUCA1, FYN, G6PD, GABRB1, GATM, GFAP, GGCX, GLB1, GNA11, GNAI2, GNB1, GNG11, GPLD1, GPM6A, GPM6B, GPR19, GPSM2, GPX1, GSN, HDLBP, HIF1A, HLA-DRB3, HNMT, HNRNPD, HPCAL1, HTT, HUWE1, HYOU1, IDS, IER3, IGFBP5, IGFBP7, IL12A, IL13RA1, IL7R, IQGAP1, ITGA2, ITGB3, ITGB5, KDELR2, LAMP2, LDHC, LGALS1, LGALS3, LIMK1, LPIN1, MAD1L1, MANF, MAP1B, MAP3K10, MAP3K13, MARCKS, MBL2, MBP, MCAM, MEA1, MEIS1, MELTF, MEP1B, MFGE8, MGAT1, MIA, MICA, MMP14, MMP16, MMP17, MMUT, MT2A, MYH10, MYH7, MYH9, MYL4, MYL9, MYOD1, NCOA1, NEU1, NFE2L1, NFIC, NGF, NOTCH4, NPC2, NR1H2, NUCB1, NUDT1, OAT, OCRL, P4HB, PAX2, PDE1C, PDLIM4, PEA15, PEPD, PHLDA1, PKD2, PKM, PLA1A, PLAT, PLAUR, PLOD1, PLP2, PLS3, PMEL, PMP2, PMP22, POU3F2, PPP1R7, PRMT2, PRNP, PSMD2, PSMD8, PTHLH, PTN, PTPRR, PVR, PYGB, RAB1A, RARG, RASGRF1, RER1, RND3, S100A1, S100B, SCN1B, SCRN1, SERPINA1, SERPINA4, SGK1, SHB, SHROOM2, SIRPA, SLC16A2, SLC20A1, SLC38A3, SLC3A1, SLC6A8, SMPD1, SPARC, SPN, SPRR2D, SSR1, ST3GAL4, ST8SIA1, STX1A, TBX2, TCF19, TDRD9, THY1, TIMP2, TIMP3, TMEM11, TNC, TPMT, TRAM2, TRIB2, TSNAX, TUBB2A, UBE2S, UFM1, USP4, VIM, ZNF157, ZNF8, ZNF85
